Paper: PMC4053118
Gene lists read by software from the paper's tables and supplementary files (Rummagene). Names were converted to human gene symbols, whatever the organism studied; row order is not kept.

Column: bcr3344-S2.XLS-upregulated-Unnamed_1
Caption: both the channels. Data filtering and global LOWESS normalization were done as described previously [**2**]  Additional File 2Gene list for the human invasion signature. Contains the complete list of genes upregulated and downregulated in the HIS, together with notes on gene functions and annotations. Also contains the smaller gene list of the highest regulated genes that was used in the Cox-proportional hazard regression modeling analyses  Click here for file
Genes (106): NONO, CDK3, TUBA3D, PRDX3, CNN3, FADD, UTRN, DNAJC8, PHACTR2, DAZAP2, SNRPD3, SDHD, ANXA5, SLC20A1, PMAIP1, IFI16, NOP10, SUMO1, RPS6, USP13, MYL12A, RPS24, COX7B, CAP1, CAV1, PRDX5, NUCLEOLIN, TRIM32, TBCA, TCEAL9, SPHK2, PPM1A, POLR2G, ACAP2, SF3B2, RFC3, MSN, DDAH1, RPL30, CALU, VAMP7, ASPH, SMAD2, RABIF, CDC25A, SNRPD1, STXBP2, PSMB2, DGUOK, DDX24, NCAPD3, TXNDC9, EMP1, ISLR, FMOD, SKP1, ARHGAP11A, INTS7, KLF11, ACVR1B, DCBLD2, LSM3, DUSP16, SNTB2, RPL19, ARHGDIB, FAU, UBC, ATP6V0A1, ITGAE, GLO1, TUBA4A, YWHAE, UQCR10, MRPL27, ATP5MC1, ZNF184, RPL12, RPL11, ATP5ME, RPL37, XRCC5, PGK1, SET, NPM1, BTG1, SF3B6, ALDOA, ILF2, STRBP, S100A11, ZNF207, PSME2, CDC42, CXCL8, CSDE1, TAF4, UBE2D3, PKM, ANO6, CKS1B, FOXM1, PTPN11, ERH, IMPDH2, OSGEP

Column: bcr3344-S2.XLS-downregulated-Unnamed_1
Genes (99): RRP1, IREB2, ITGB3BP, IL11, CORO2A, MIB2, NDN, NDUFB2, LONP2, SLCO1B3, IL10RB, FRG1, DPP9, BCL7B, ZNF621, PNRC1, KYAT1, SLC45A2, TTF1, RHOBTB3, MACF1, ZFC3H1, PEX2, SLC31A1, TRIM13, EIF4A1, STEAP2, IL32, SYNC, CPM, CDS1, TSPAN14, INA, ZNF517, PIP5K1C, CEACAM6, ZNF331, MPRIP, GLUD1, DNASE1, SLC38A2, RPL37, S1PR2, KCNJ9, CREB1, TRMT9B, SH3BP2, DLG1, ADA2, UBR5, HSPB6, CNN2, GP2, F11, PPFIBP1, MYO1C, TAS2R20, RASA4, BBS2, ZNF814, ZNF165, ZNF790, TNFRSF9, SLC16A4, HEBP2, STK25, PCYOX1, SGCB, POFUT1, GTF2I, NAIP, LIMS1, DMTN, ATP8A1, DOC2B, SFXN2, GATAD2B, ANKRD17, ABCD4, ANKRD11, SNRNP70, STAR, TGFB1I1, VDR, CPZ, AKAP13, GOSR1, TES, SLC50A1, PSMD5, MDM2, SLC25A37, TST, ACRBP, NUP62, SLC2A3, ITGB5, HSDL2, YTHDC1

Column: bcr3344-S2.XLS-top_genes_for_COX_analysis-Gene_Symbol
Genes (79): ERH, RPS6, DGUOK, STRBP, STXBP2, SNRPD3, PHACTR2, EMP1, MRPL27, BTG1, SF3B6, ANXA5, UQCR10, COX7B, PRDX5, SPHK2, MDM2, IMPDH2, OSGEP, PTPN11, GLUD1, MSN, TCEAL9, CDC42, YWHAE, ARHGDIB, PMAIP1, RPL37, SET, XRCC5, RPS24, PGK1, RPL11, SNRPD1, DPP9, RPL12, ATP5ME, ITGAE, SDHD, FOXM1, UBC, SNTB2, TUBA3D, DCBLD2, FAU, DNAJC8, SF3B2, NONO, TUBA4A, NUCLEOLIN, PKM, TBCA, IFI16, DUSP16, DDAH1, CSDE1, ILF2, ALDOA, CAV1, PRDX3, PSME2, GLO1, NPM1, LSM3, DAZAP2, MYL12A, SUMO1, PSMB2, CDC25A, RPL30, RPL19, SLCO1B3, ATP5MC1, CALU, RABIF, NOP10, S100A11, CXCL8, LIMS1
